Paper: PMC4112855
Source: Rummagene, which extracts columns of genes from supplementary tables. Genes are given as human symbols even where the study used another organism, and not in the table's order.

Column: 1559-0275-11-26-S1.xls-Sheet_1-Gene_Name
Caption: aliquots of the same protein extract from normal human liver tissue. A total of **1**  Additional file 1: Table S1The detailed information about the N-glycoproteins and N-glycosites quantified from normal human liver tissues  Click here for file
Genes (724): APOH MPO APCS HEXB NHLRC3 MAN2B2 EFNA5 TMEM181 CDHR5 PTPRC SVEP1 SGCB CERS4 RCN1 ITGB2 INHBC ITGB3 MMRN1 LOC102724197 LYVE1 PTGDS MINPP1 HSP90B1 PRNP ITGAM LRPAP1 MME ALPL APOF JAM2 CFB ICAM3 TPSAB1 GGT7 NEMF TLR2 TMEM123 ITGAD PTK7 GANAB NPC2 ITIH1 ATL3 LRG1 CES3 ENPEP P2RX1 PTGFRN UGT1A7 APMAP GP1BB MERTK CXADR GGT1 BST1 DNASE2 TFPI ERO1B TMPRSS6 SERPINA3 SLC44A2 FCGR1A PON3 ADAM10 STT3A HLA-DQA1 TMEM219 MAN1A2 APOD AZU1 SLC22A9 POFUT2 CALU CNDP1 OIT3 FAM234A PGLYRP2 COL18A1 AGT AZGP1 ST6GAL1 COLGALT1 DSC2 SLC46A1 TM2D3 TSPAN6 NT5E JMJD8 ENTPD8 LGALS3BP M6PR AEBP1 CTSL FAS NID2 VSTM4 CD8B PZP PLA2G15 CLPTM1L ABCA1 C6orf120 ARSD ALCAM BSG ERLIN2 HRG NCLN C5 ANGPTL2 SLC10A1 MAN2A1 SLC9A8 COL6A6 PLBD1 PIGS THY1 RELN HPN LAMC1 VTN MMP8 CRTAP NAXD ATRAID ATP1B2 SSR2 TF HSD11B1 F9 IDS PBXIP1 AGRN MRC1 PON2 LAMA5 CTSF GNS HYOU1 SLC1A4 BCHE ABI3BP LIPC ANGPTL3 TM4SF5 DCN TMX3 TPP1 SERPINF1 OSTM1 NOTCH2 CLPTM1 PPIC CHST4 GGH PLOD3 ORM1 A1BG LUM ALG12 CD44 IGFBP3 P4HTM GUSB ABCB11 CD63 THBS2 SEMA4B NPC1 NAALADL2 PCYOX1 PLXNB1 ADGRL2 JCHAIN APOB CDH13 SLC8B1 NEO1 ITGB5 SCARB2 PLTP TMEM26 CD14 LRRC19 EPX SLC13A5 CPD PPT2 SAA4 GXYLT1 SERPINA1 ADGRL4 PROZ SEMA4G SLC2A9 HLA-DRA ACP2 ASAH1 ADGRV1 ORM2 ADGRF5 CLEC4M ITGA6 ITGAV FLT4 TTC17 CACNA2D1 BCAM ITIH5 CHST9 SLC12A7 DPP7 SLC9A7 FOLH1 HLA-DPB1 ITIH4 SLC22A1 ADA2 LSAMP LMBRD1 CD47 STS SLC30A1 TOR1B SIDT2 PLOD1 CDH1 SERPINC1 TSPAN13 STAB2 PODN RBM7 UGGT1 CD180 ERO1A PMP22 HLA-C B4GALT3 IGFALS AHSG COL12A1 HSPG2 ENTPD1 TNXB NCSTN PTPRF MMP23B GRN STIM1 ERBB3 TM9SF1 SYPL1 NOMO2 NCAM1 CACNA2D2 SERPINA10 MGAM CHST13 MEGF8 DSG2 SERPIND1 COL6A1 ICAM1 FCGRT UGT2A3 SLC39A5 HPX TMEM245 ITGAX PLPP3 CYBB COL6A3 GLMP TGFB1 VWF HLA-B ENTPD5 SUN2 TSPAN8 SELENOP ESAM POMT2 OLFML1 SORL1 CLEC1B FN1 CNNM4 CFH CEACAM6 FMOD MGAT4B CDH2 ADGRG6 CNTFR LAMA4 SERPING1 ITIH2 PCDH9 CD7 GNPTG SCARB1 PSAP CEACAM1 NPTN SLCO1B3 MPZL2 CD55 CFI FGFR4 ANTXR1 CLRN3 STEAP4 ELANE VNN1 COL5A3 SLC44A1 ENPP1 CTSA GLG1 RAMP3 FCGR3B TOR1A MST1 SIGLEC1 RHAG CD4 CD40 MSR1 SIAE NRP1 SLC43A1 F5 OLFML3 GPR107 MYORG TRAM2 CTSD FAM151A C1R IKBIP VSIR ABCA8 HEXA SLC23A1 LDLR ENPP4 PRF1 ACKR5 GAA UGT1A1 ACE TMEM131 MET NPR2 TMUB1 LAMB1 EMILIN1 ITGA9 TSPAN33 ATP1B3 CDC50A MASP1 POGLUT3 THBS1 CPVL AOC3 SLC11A2 GGCX C4BPB TM9SF3 ADAMTSL4 SLC7A2 ABCA2 TPBG UGT2B15 HS2ST1 PGAP3 IHH ACAN C8A SLCO1B1 IGF2R SERPINA6 CDH5 LEMD2 TNC CREG1 TIMP1 ADAMTS12 NDST1 NECTIN1 GLTPD2 ST3GAL1 ARSB BST2 CLEC4G AXL LTBP2 INHBE LIPA MELTF CD48 AMBP TMEM106B ADCY9 KNG1 CFHR1 SLC39A14 ANGPTL6 ART4 GGT5 CDHR2 EGFR PECAM1 VASN CERS6 ATP1B1 LRP10 APOC4 SERPINA5 ERBB2 TLR3 MOGS EMC1 CD74 CPE TFRC HPSE DPEP1 IDUA FUCA2 LNPEP SEL1L NCEH1 AGTR1 CSPG4 GBA1 SLC60A2 PTPRG HFE LCN2 SUN1 GOLM1 TGFBR3 ITM2B AADAC INSR GPNMB ASPN RRBP1 PIGO LAMP2 SPPL2A CTSZ HP UGT1A3 TEK POMGNT2 GOLM2 CD209 ACE2 IL6ST ATRN CDH11 FKBP10 PIGT HGSNAT SLC9A6 CD59 TPST1 GZMA HM13 MCAM OGN POGLUT1 EMP3 PCDH1 CD1D FUCA1 CTSC CNPY3 SLC12A9 ABCC2 BGN RPN1 ERGIC3 SUMF1 COL6A2 CES1 ITGAL B3GNT2 TMED1 UGT2B4 LTBR SUSD2 LILRB5 ST3GAL6 TINAGL1 TFR2 ASPH DPP4 C9 SLC43A3 H6PD MARCO HGFAC LGMN BTN2A1 ERAP2 LEPR SLC15A4 LMAN2 SLC6A12 MIA3 S1PR4 ELFN1 SGCE HMGCR GPC1 LRRC25 PIGR CADM1 RFNG STT3B ITGA3 GLT8D1 ARSL EEF1A1 PTPRK FOLR2 C4B AQP9 CP FGB JAM3 F2 CES2 PROC GALC UGT2B7 IL18R1 PPT1 CNTN4 CADM3 ADGRA3 RINT1 TM4SF4 FAM20A TXNDC15 CPN2 GLB1 POSTN HEPACAM CFHR3 CD36 AOAH MAN2B1 ANO6 NUP210 ERGIC1 ECE1 SLC29A1 ICOSLG P2RX4 LRIG1 TOR4A CEACAM8 CD34 STAB1 ITGA1 TXNDC11 PTPRM HLA-A CREB3L3 KLKB1 TSPAN31 VCAN FGL2 SLC2A13 FGG DENND2B LCAT LAMP1 SLC2A1 FCN3 CLU ADGRA2 SOD3 CD82 LRP1 CFHR5 CD38 BPNT2 ITGA7 A2M TMEM179B NEU1 F11 TMED9 C1QA XPNPEP2 FETUB SSR1 SMPD1 ABCA6 CD163 MPZL1 LPA ABCB1 CTBS IGSF9 SGSH LIFR SIL1 ABCG8 PLXNB2 PLBD2 LMF2 HLA-DRB5 TMED4 NAGLU TMEM87B ANPEP SERPINH1 ATP6AP1 LAMB2 TLR8 GNPTAB PLXND1 AFM PLD3 FBLN2 PTPRS SLC39A8 C1S GALNS GOLIM4 UGT1A4 SIRPA PLD4 CPB2 MAN1C1 ICAM2 PLOD2 VNN2 CALR IGSF8 CSF1R DBH P3H1 SORT1 LMAN2L GPAA1 PRELP KIAA0319L HEPH SLC19A3 CERS2 LTF ITGA5 CEMIP2 CD46 BTD PTPRJ ACP5 FBN1 SMPDL3A SERPINA7 LRP1B SLC22A7 POFUT1 RPN2 FBLN1 MRC2 GPLD1 PVR ASGR2 FREM2 RNASE6 GALNT1 CDS2 SERPINA4 CLN5 FCGR2C OLFM4 CPM CD151 CLDND1 MCOLN1 PXDN APOM UGT2B10 HLA-DQB1 CD276 CLTRN MFAP4 FKBP7 PTGS1 CMA1 CD164 ITGB1 NAGA RNF13 C8B SLC38A3 COL14A1 CD68 EMP2 CPQ TOR1AIP2 C3 CHST7 EDEM3 NAAA FGFR2 CALCRL ERAP1 SHBG ERP29 SLC15A1 IFI30 MMRN2 PON1 P4HA1

Column: 1559-0275-11-26-S4.xls-Sheet1-Symbol
Caption: Among the total of **4**  Additional file 4: Table S3The detailed information about quantified N-glycoproteins and N-glycosites involved in human liver diseases  Click here for file
Genes (116): CD38 CTSL CD14 PON1 F2R CD68 MPO PTGS1 TIMP3 DPP4 EPHB2 INSR CD177 NT5E HSPD1 ITIH4 APOH LIPA LIFR ITGA4 PIGR ITGA6 FGFR4 CEACAM6 P2RX7 SRC CACNA2D2 TLR2 ALCAM LGALS3BP EPHA2 TNC TM2D1 TGFB1 CETP CD79A TFRC CD163 NTRK2 VCAM1 ALPL ITGA1 ITGA2 CD36 LAMA5 SHBG ITGAM CASP4 PTPRC CEACAM1 CIDEA SLC28A1 IGF2R PROM1 RECK ITGA3 NCAM1 DSC2 BMPR2 STAB2 ITIH5 FBLN1 ITGB5 ANGPT2 CDH6 MMP8 TIMP1 EMP3 ITGA5 LAMC3 F2 MEP1A FGFR2 UGT1A1 FAS ELANE MME LEPR DCN FN1 SLC22A5 BRCA1 KDR SLC2A1 PRNP HLA-DRA SELP IGFBP3 EXTL3 TF NRP1 LAMA3 GPC3 POSTN HMGCR ERBB2 MAP4 SERPINA3 CD79B ACE LCAT CDH13 HFE APOB VWF HSPG2 APCS GPNMB THBS1 LYVE1 HGF SIGLEC1 UGT2B17 F5 ANPEP ITGAV

Column: 1559-0275-11-26-S3.xls-Sheet_1-Gene_Name
Caption: runs to achieve as much information as possible for the sample. An average of 1,06**3**  Additional file 3: Table S2The detailed information about the N-glycoproteins and N-glycosites quantified from HCC and normal human liver tissues  Click here for file
Genes (989): ATL3 PTPRU JMJD8 ZNF792 H6PD DPY19L3 ADAMTSL3 BPNT2 OSTM1 CDH1 PRELP MYORG SLC39A5 C1S XPNPEP2 NCLN SERPINH1 UGT2B17 STEAP4 SUSD2 ITGA5 MET ITIH1 CPB2 SERPINC1 F9 TPBG ARSD F2 CD14 LMAN2L SLC28A1 ENPP3 TMED9 TMED7-TICAM2 ADAMTS13 CD1D ITGAL BMPER ITGA1 LPA FSTL1 CERS4 GALC GGT1 SLC22A5 IFNGR1 PTGS1 NPC1 FCGRT AEBP1 CPD CETP IDUA SERPINA1 SERPINA6 MAN2B1 LDLR C1RL ST3GAL6 ERAP1 CTSL RINT1 FAT4 CADM4 HFE SGSH ITGA2 SLC22A9 CASP4 ICOSLG PECAM1 ITGA9 SEMA4D TFPI2 OLFM4 SUN1 COL14A1 CD36 EPHA2 TSPAN33 TOR4A SSR2 SAA4 CDHR2 THBS1 LAMB1 P4HTM ARSK AZU1 HMGCR HRG UGT1A7 PCDHGB2 ELFN1 CERS6 GPC1 PLOD2 TTYH3 ENPP7 TXNDC11 ERAP2 TFR2 CTSF HLA-DQA1 POMT2 HP CFB SMPDL3A TMEM179B FUCA2 PLXNC1 PLD4 TPP1 CD47 ABCG8 TINAGL1 DCBLD1 CEACAM1 NID2 GLB1 FOLH1 CSF2RA OLFML3 HLA-DPB1 FCGR3A NAGLU NFASC FAM171A1 ITGB3 TXNDC16 CD164 CHST13 TIA1 TMED6 SIL1 GGT5 CFHR1 PLOD1 ATRN IL6R COL6A3 LOXL2 EPHB4 EGFR SOD3 EOGT SLC8B1 P2RX4 SCAP SERPINA5 PCSK9 MASP1 GALNS NCMAP C1QA PIGT VNN1 ANPEP LTBP2 GBA1 CD34 APOM TM7SF3 NHLRC3 EEF1A1 ENPEP AGTR1 CPQ ANO6 PTPRK ACE PLXDC2 GPLD1 PCDH7 MINPP1 TMEM132E BST1 TMX4 SLC44A2 VASN LAMB2 ADGRL2 STT3B FGL2 CTSA CD44 LUM NCEH1 PIGR CES3 ATP1B3 CLPTM1 M6PR CD74 LNPEP NRP1 SPPL2A EXTL3 MAP4 GGCX CST7 PLA2G15 CHST12 TTC17 ITGAX MAMDC2 THBS2 EMP1 TSPAN31 GPC3 P4HA1 MEP1A PRG4 STAB2 PLXNB2 MXRA5 FGB SLC12A2 GCGR MCAM LRP6 CPN2 F11R MIA3 CREB3L3 PLXND1 FAM234A FAM174A MMP8 KDR SLC43A3 LAMA3 PTK7 VCAM1 IGSF1 ENPP1 FAM20C DSG1 GPNMB CD8B TUBB GUSB ASPH BCHE COL6A1 ATP6V0E2 GAA MGAT4B HLA-DRB5 PCDH9 PILRA SORL1 KLRK1 SLC26A1 SLC39A10 EFNA5 NECTIN1 SLC11A2 MPO SLC15A4 CFHR5 UGT2B15 PPP1R9A SLC60A2 SLC13A5 TOR1AIP1 HGSNAT IGFBP3 C4B CREG1 BST2 ADAM10 KNG1 NEU1 PLXNB1 CACNA2D2 ICAM3 LIPC HPN LY75 HLA-DMB EPS8 HLA-DQB1 TMEM87B RRBP1 CD48 SUCO JAM2 COL6A2 ICAM2 NECTIN2 LAMC1 SLC15A3 CD200 LTBP3 HLA-B TSPAN8 HSPD1 CFHR3 CHST7 FCN3 BMP1 B3GNT2 CTSH GLT8D1 SLC38A3 SNED1 PPT2 HLA-A LILRB2 SLC39A14 NAALADL1 SIGLEC10 SLC23A1 CDH13 STOM FAP TIMP1 ERBB3 ACP2 HLA-F SLC12A7 CDS2 SEMA7A CLRN3 POFUT1 EMP3 IFNAR1 PRCP NCAM2 SLC9A7 EMC10 UGT1A4 IL1RN APOC4 EMILIN1 FBLN1 MGAM CD68 NRCAM PTPRS TOR1AIP2 NAALAD2 ALCAM TTN CNTN1 FBLN7 SERPINA3 NCAM1 TINAG VCAN GPR107 APOH SLC29A1 AFM SLC44A1 LRP1 ERO1B ABCA2 ADAMTSL2 VSIR STT3A ITIH4 ICAM1 CD59 NAGPA LAMA2 HSPG2 F2R NCSTN VIPR1 HYOU1 ATF6 POSTN ARSL GP5 PGLYRP2 SUN2 TIMP3 CRTAP TM9SF1 C1QTNF3 SELP SLC19A3 C5 MFAP4 SERPINA7 FURIN STIM1 IL6ST ITPRIP ECE1 SLC26A6 L1CAM RECK MELTF STAB1 TNXB HPX SMPD1 CTSV HRC KIRREL1 EMP2 IGFALS UGT1A6 PLOD3 TMEM181 OGN DSC2 ADGRD1 SLC3A1 AZGP1 CHI3L1 CDC50B COLGALT1 ABI3BP LAMP2 NTRK2 ISLR UGT2B7 HLA-C SEMA4B RAMP3 CD7 ERGIC1 ST6GALNAC6 ADAMTSL4 P4HA2 ATP1B2 FBLN2 CD244 NOMO2 ANGPTL6 SGCE TM4SF4 SLC12A9 ALPL SGCB CERS2 PIGS ERLIN1 ELOVL6 FUCA1 PDLIM5 APLNR ACKR5 LMAN2 C4BPB LCAT PCYOX1 MANBA HEPH TMEM106C ITGA3 ITGB2 SERPIND1 FOLR2 CLPTM1L YTHDF3 SLC19A2 TLR8 CDH5 ABCB1 BRCA1 UGGT1 LIPA CHL1 LRP5 SLC2A13 LMBRD1 CHPF2 FAM20A DCHS1 OSMR SHBG TOR1B CD163L1 CES1 VPS37B CA12 SCARA3 RNASE2 TM2D3 PLBD2 IFI30 NECTIN3 PTPRB SLC39A6 PTGFRN SIGLEC11 CD63 ABCA6 ENPP4 ENTPD5 DAG1 SUMF2 CD207 TMEM68 CEMIP2 LEMD2 SERPINA11 BTD LAPTM4B C4BPA LRRC25 TOR2A CXADR MERTK CNN3 HPSE ITGA7 ORM2 FKBP10 HSD11B1 C1QTNF2 B4GALT3 ITGAV ST3GAL1 CD163 SERPINF1 VIM CALR UGT1A1 COL5A3 MMRN2 FLT4 CD5 CDH2 ENTPD8 QSOX2 ITGAM MCOLN1 SULF2 BGN GLTPD2 CD209 BSG LAMP1 F5 NT5E ERMAP CDHR5 MXRA8 HYAL2 GANAB CLSTN1 PPIC ST3GAL4 LAMC3 SLC2A1 HLA-DPA1 PROM1 COL1A1 IL1R2 CD180 CIDEA TM4SF5 TNFRSF11A MPEG1 FCGR2C CA14 CADM1 ASAH2 SIRPA FOXRED2 LAMA5 P2RX7 CR1 TMEM131 TGFB1 POGLUT1 TFRC FGA TNC TOM1L1 ABCA8 LIFR TMEM219 FCGBP OLA1 HEPACAM NPR3 NDST1 KIAA0319L EMD CFH POMGNT2 GGH KLB ADGRG6 TSPAN6 FAM151A ACP5 SLC39A8 GNS POFUT4 TMED4 C6 HLA-DRA TRAM2 ADH4 PIGN LGMN PRF1 TLR3 FMN1 MEGF6 PFN1 LMF2 TGOLN2 CLEC1B CDH6 FBN1 OLFML1 SLCO1B1 TMUB1 FETUB C9 MGAT2 BMPR2 SLC2A9 PODN COL18A1 ENTPD1 PLBD1 ADAMTSL1 SELENOP SLCO1B3 CLU UNC5B EBI3 SVEP1 ENTPD4 SLC1A4 OLFM2 CNDP1 C6orf89 TMEM87A ATRAID TRAPPC3L LRPAP1 SIAE PZP CDH19 TF PLTP GOLIM4 CPM LGR4 GRN LCN2 PTPRC RPN2 CPE PON2 CD46 LRRC32 IGSF3 CD109 MEGF8 ATP6V0A2 SLC10A1 AMBP APMAP TMPRSS6 CD177 ELANE BCAM COL12A1 SERPINE2 AOAH TMPO PSAP ABCA1 TMEM214 IL17RA A1BG NUP210 LTBR IKBIP CHST4 JCHAIN GLA LEPR PROS1 FN1 GXYLT1 DCN BTN3A2 IDS NPTN FCN2 GALNT1 PON1 FGFR3 DPP7 MMRN1 OIT3 LTBP1 PTPRM POGLUT3 CTSD MAN2B2 CD79B EPHB2 DPEP1 CACTIN MPZL1 PCDH1 TMEM26 PLD3 MFGE8 NEK5 NEO1 NPR2 DPP4 LAIR1 SCARA5 IGSF8 GFRA2 FAS KLKB1 TMEM106B ADGRF5 C1R GOLM1 CP SIRPB1 NAGA CLDND1 LYVE1 SEMA4G ITGB5 CEACAM6 GNPTG TMEM245 TM9SF3 RNASE6 HM13 TUBB6 IHH SH3RF1 UGT1A3 HSP90B1 ATP6AP1 PON3 FRRS1 MRC1 TMEM259 UGT3A1 GNPTAB GLB1L CADM3 EDEM3 PTPRG CACNA2D1 PGAP6 PROCR SIGLEC7 NTN4 SUMF1 CPXM1 EFEMP2 HGFAC CD79A CD226 TPSAB1 CD55 ART4 SLC22A3 ERBB2 ITGA4 GZMA MARCO ITIH2 RPN1 AHSG AGT SLAMF6 PLEKHA7 SLC6A2 SERPINI1 ABCC2 ENPP2 MAN2A1 NAXD PTGDS PTPRJ CLTRN SIGLEC1 AXL SIDT2 TLR2 CNNM4 SERPINA4 ITFG1 CFI GPAA1 APP LAMA4 SLC9A6 IGF2R TSPAN13 CR2 TMX3 ANGPTL4 CNTNAP1 CD38 FAT1 UGT2A3 ARSB TLR1 CEACAM8 HEXA MST1 ITGA11 FCHO2 ASGR2 ITIH5 VSTM4 LTF RFNG ANGPT2 FCGR1A GGT7 TGFBR3 NAAA ITGAD P3H3 AADAC MAN2A2 ITM2B LILRB1 CD276 SLC30A1 HMCN1 MAPRE2 CES2 APOB STS SSR1 CYBB ITGA6 ROBO1 TSPAN9 ERO1A NUP210L NAALADL2 SYPL1 METTL9 B3GALT6 ST6GAL1 FOXR1 GOSR2 CNTN4 EPCAM COL6A6 ATP1B1 TFPI VTN SORT1 SERPINA10 PVR CDC50A SLC22A1 NUDCD2 FMOD SCARF2 ADAM17 APCS ADCY9 A2M B3GALNT1 SLC43A1 TSPAN3 PMP22 AGRN PLVAP UGT2B10 AOC3 PXDN CTSC SCARB2 C3 FGFR2 DSG2 INHBC LRG1 GP1BB LOC102724197 LILRB5 HEXB BTN2A1 ADAMTS2 CD151 RCN1 FGFR4 FGFRL1 ABCB11 SLC46A1 GLCE SERPING1 SLC1A2 MOGS TEKT3 CD33 ADA2 RANBP2 THBD MPZL2 CLN5 PBXIP1 TXNDC15 C8A DNASE1L1 ZDHHC6 SRC ORM1 GLG1 LRP1B SEL1L HGF SELPLG PROC CD40 TMED1 GFRA1 PCYOX1L F7 CALU VWF CD82 ERGIC3 PNPLA6 INHBE F11 SLC5A1 ANGPTL2 ADGRL4 MRC2 CTBS CPVL FGG INSR ANGPTL3 TSPAN4 THY1 TLR7 LGALS3BP ASPN APOF RNF13 EMC1 GOLM2 PLA1A CALCRL GLMP DPY19L4 TM2D1 CCDC80 ITGB1 TUBA8 LMF1 SEMA4C HS2ST1 ASAH1 UGGT2 CLEC4M P3H1 MME SLC22A7 SCARB1 APOD IL17RB CNPY3 MAN1C1 ACE2 PTPRF CNTFR MSR1 ST3GAL2 DBH PRNP RELN CSPG4 FKRP PPT1
